Paper: PMC11828774
Source: Rummagene, which extracts columns of genes from supplementary tables. Genes are given as human symbols even where the study used another organism, and not in the table's order.

Column: 18_2025_5607_MOESM1_ESM.xlsx-Table_S1-Table_S1_Expression_TPM_values_from_RNA-seq_of_376_ISGs_Row_5-46_TPM_of_42_ISGs_in_the_Fig_3B_and_S6_Row_47_and_below_the_other_ISGs; 18_2025_5607_MOESM1_ESM.xlsx-Table_S1-Unnamed_1; 18_2025_5607_MOESM1_ESM.xlsx-Table_S6-Unnamed_1
Genes (373): ABLIM3, ABTB2, ACSL1, ADAMDEC1, ADAR, ADM, AHNAK2, AIM2, AKT3, ALDH1A1, ALYREF, AMPH, ANGPTL1, ANKFY1, ANKRD22, ANXA2R, APOBEC3A, APOL1, APOL2, APOL3, APOL6, AQP9, ARG2, ARHGAP17, ARHGEF3, ATF3, ATP10D, B2M, B4GALT5, BAG1, BATF2, BCL2L14, BCL3, BLVRA, BLZF1, BMAL1, BST2, BTN3A3, BUB1, C1S, C4orf33, CASP7, CCDC92, CCL19, CCL2, CCL4, CCL5, CCL8, CCNA1, CCND3, CCR1, CD163, CD274, CD38, CD69, CD74, CD80, CD9, CDK17, CDK18, CDKN1A, CEBPD, CES1, CFB, CGAS, CHMP5, CLEC2B, CLEC4D, CLEC4E, CMTR1, COMMD3, COXFA4L3, CPT1A, CREB3L3, CRP, CRY1, CSRNP1, CTCFL, CX3CL1, CXCL10, CXCL11, CXCL9, CYP1B1, CYTH1, DCP1A, DDIT4, DDX3X, DDX60, DEFB1, DEPP1, DHX58, DTX3L, DUSP5, DYNLT1, EHD4, EIF2AK2, EIF3L, ELF1, ENPP1, EPAS1, EPSTI1, ERLIN1, ETV6, ETV7, EXT1, FAM241A, FBXO6, FCGR1A, FFAR2, FKBP5, FLT1, FNDC3B, FNDC4, FUT4, FZD5, G6PC1, GAK, GALNT2, GBA3, GBP1, GBP2, GBP3, GBP4, GBP5, GCA, GCH1, GEM, GJA4, GK, GLIPR2, GLRX, GMPR, GPAT3, GPATCH11, GPX2, GTPBP1, GTPBP2, GZMB, HEG1, HELZ2, HERC6, HES4, HESX1, HK2, HLA-C, HLA-E, HLA-F, HLA-G, HPSE, HSH2D, IDO1, IFI16, IFI27, IFI30, IFI35, IFI44, IFI44L, IFI6, IFIH1, IFIT1, IFIT2, IFIT3, IFIT5, IFITM1, IFITM2, IFITM3, IFNGR1, IFNLR1, IGFBP2, IL15, IL15RA, IL17RB, IL1R1, IL1RN, IL6ST, IMPA2, IRF1, IRF2, IRF7, IRF9, ISG15, ISG20, JADE2, JAK2, JUNB, KIAA0040, LAMP3, LAP3, LEPR, LGALS3, LGALS9, LGMN, LIPA, LMO2, LRG1, LY6E, MAB21L2, MAFB, MAFF, MAP3K14, MAP3K5, MARCKS, MASTL, MAX, MCL1, MCOLN2, MCUB, MICB, MKX, MS4A4A, MSR1, MT1F, MT1G, MT1H, MT1M, MT1X, MTHFD2L, MVB12B, MX1, MX2, MYD88, MYOF, N4BP1, NAMPT, NAPA, NCF1, NCOA3, NDC80, NEURL3, NFIL3, NMI, NOD2, NOS2, NPAS2, NRN1, NT5C3A, NUP50, OAS1, OAS2, OAS3, OASL, ODC1, OGFR, OPTN, P2RY6, PABPC4, PADI2, PARP12, PDGFRL, PDK1, PFKFB3, PHF11, PI4K2B, PIM3, PLAAT4, PLEKHA4, PLIN2, PLSCR1, PMAIP1, PML, PMM2, PNPT1, PNRC1, PPM1K, PRAME, PRKD2, PSMB8, PSMB9, PTMA, PUS1, PXK, RAB27A, RASGEF1B, RASSF4, RBCK1, RBM25, RETREG1, RGS1, RIGI, RIPK2, RNASE4, RNF114, RNF19B, RNF213, RNF24, RPL22, RSAD2, RTCB, RTP4, S100A8, SAA1, SAMD4A, SAMHD1, SCARB2, SCO2, SECTM1, SERPINB9, SERPINE1, SERPING1, SIRPA, SLC15A3, SLC16A1, SLC1A1, SLC25A28, SLC25A30, SLFN5, SMAD3, SNN, SOCS1, SOCS2, SP110, SPATS2L, SPSB1, SPTLC2, SQLE, SSBP3, ST3GAL4, STAP1, STARD5, STAT1, STAT2, STAT3, STEAP4, SUN2, TAGAP, TAP1, TAP2, TBX3, TCF7L2, TDRD7, TENT5A, TENT5C, TFEC, THBD, TIMP1, TLK2, TLR3, TLR7, TMEM140, TMEM255A, TMEM268, TMEM51, TNFAIP3, TNFAIP6, TNFRSF10A, TNFSF10, TNFSF13B, TRAFD1, TREX1, TRIM14, TRIM21, TRIM25, TRIM34, TRIM38, TRIM5, TXNIP, TYMP, UBE2L6, ULK4, UNC93B1, UPP2, USP18, VAMP5, VEGFC, VMP1, WARS1, WHAMM, XAF1, YBX3, YLPM1, ZBP1, ZBTB21, ZNF385B
